Paper: PMC8261831
Source: Rummagene, which extracts columns of genes from supplementary tables. Genes are given as human symbols even where the study used another organism, and not in the table's order.

Column: main.nxml--RAB_GTPase_metazoan
Caption: biogenesis [[17], [18], [19], [20], [21], [22], [23], [24], [25]], (Fig. 2; Table 1, **Table 2**)  Selected metazoan Rab GTPases and their regulators in autophagyRAB1RAB2RAB5RAB7RAB9RAB11RAB18RAB33B
Genes (5): RAB18, RAB2A, RAB33B, RAB5A, RAB9A
